Paper: PMC8262154
Gene lists read by software from the paper's tables and supplementary files (Rummagene). Names were converted to human gene symbols, whatever the organism studied; row order is not kept.

Column: Table2.XLSX-univariateCox-gene
Caption: Click here for additional data file
Genes (94): ADAM12, APLP1, BASP1, BGN, BMP1, CALD1, CALU, CAPG, CD44, CDH11, COL11A1, COL12A1, COL16A1, COL1A1, COL1A2, COL3A1, COL4A1, COL4A2, COL5A1, COL5A2, COL5A3, COL6A2, COL6A3, COL7A1, COL8A2, CTHRC1, EDIL3, EMP3, ENO2, FAP, FBN2, FLNA, FN1, FOXC2, FSTL3, GJA1, GLIPR1, GPC1, GPX7, GREM1, HTRA1, IL15, INHBA, ITGA5, ITGAV, ITGB1, ITGB5, LAMA3, LAMC1, LAMC2, LGALS1, LOX, LOXL2, LRRC15, LUM, MATN3, MCM7, MEST, MMP1, MMP14, MMP3, MXRA5, NID2, NT5E, NTM, PDGFRB, PFN2, PLAUR, PLOD1, PLOD2, PLOD3, PMEPA1, POSTN, PPIB, PTHLH, PVR, RGS4, SERPINE1, SERPINE2, SERPINH1, SLC6A8, SNAI2, SPARC, TGFB1, TGFBI, THBS2, THY1, TNC, TNFAIP3, TNFRSF12A, VCAN, VEGFA, VEGFC, WIPF1
